Paper: PMC6067087
Gene lists read by software from the paper's tables and supplementary files (Rummagene). Names were converted to human gene symbols, whatever the organism studied; row order is not kept.

Column: mmc1.xlsx-Supplementary_Table_2-Supplementary_Table_2_Differentially_expressed_mRNAs_in_diffuse_gastric_cancer
Caption: Supplementary Table S1. Differentially expressed lncRNAs in diffuse gastric cancer.Supplementary Table S2. Differentially expressed mRNAs in diffuse gastric cancer.Supplementary Table S3. Pathway analysis of deregulated genes by GO enrichment.Supplementary Table S4. Pathway analysis of deregulated genes by KEGG enrichment.Supplementary Table S5. Pearson correlation analysis of deregulated lncRNAs and mRNAs
Genes (463): ABCA8, ACADSB, ADAM12, ADAMTS1, ADAMTS12, ADGRE2, ADGRE3, ADH1B, ADHFE1, AKR1C1, AKR1C2, ALDH3A2, ALDH6A1, ANAPC16, ANLN, APLN, APLNR, AQP9, ARHGAP11A, ASCL2, ASPM, ATAD2, ATAD5, ATF3, ATP11A, ATP4A, ATP4B, AURKA, BCL2A1, BORA, BRCA1, BRCA2, BRIP1, BUB1, BUB1B, C19orf12, C5orf34, CA9, CAB39L, CACNA1D, CBLIF, CCKAR, CCL24, CCL4L2, CCNA2, CCNB1, CCNB2, CCNE1, CCR8, CD274, CD80, CDC20, CDC25B, CDC45, CDC7, CDCA4, CDCA5, CDCA8, CDH17, CDH3, CDK1, CDKN1C, CDKN3, CEACAM6, CELSR3, CEMIP, CENPA, CENPE, CENPF, CENPI, CENPK, CENPN, CENPO, CENPU, CEP55, CEP72, CEP85, CEP85L, CFD, CGNL1, CHEK1, CHI3L1, CIP2A, CIT, CITED2, CKAP2, CKAP2L, CKB, CKMT2, CKS1B, CKS2, CLDN1, CLDN4, CLDN7, CLEC3B, CLEC4A, CLN6, CLRN3, CLSPN, CLSTN3, CNOT12, COL11A1, COLEC12, CPA2, CPE, CPS1, CPXM1, CRY2, CSF3R, CSRNP1, CST1, CST2, CTHRC1, CTPS1, CTSF, CXCL1, CXCL10, CXCL11, CXCL6, CXCL9, CYB5A, CYB5R1, CYP20A1, DBF4, DBT, DCLRE1B, DEPDC1, DEPDC1B, DGKD, DIO2, DLEU7, DLGAP5, DNA2, DNMT1, DNTTIP1, DPT, DSCC1, DTL, DUSP19, E2F2, E2F3, ECI2, ECT2, EFTUD2, EGR1, EPHB2, EPSTI1, ERO1B, ESM1, ESRRG, EXO1, EZH2, F2R, FABP4, FAM149A, FANCB, FANCD2, FANCI, FAP, FASTKD1, FAT3, FBLN1, FBXO5, FCGR1A, FCGR2A, FCGR3A, FEN1, FGR, FHL1, FIGNL1, FNDC1, FOS, FOSB, FOXM1, FPR1, FPR2, GAB1, GADD45B, GAMT, GAS2L3, GBP5, GCNT2, GEN1, GGH, GHRL, GINS2, GK, GLUL, GPER1, GPR155, GPT2, GPX3, GSN, GSTM3, GTF2IRD2B, GUCY2C, GULP1, H2BC15, H2BC26, H2BC6, H2BC9, HAGH, HBB, HBEGF, HENMT1, HJURP, HMGB3, HMMR, HOXA9, HPSE, HSPA6, ID4, IDO1, IFIT2, IGFALS, IGFBP2, IGFBP6, IL17RB, IL1A, INHBA, ITGAX, ITGB8, JUN, JUND, KCNE2, KCNJ2, KIF11, KIF14, KIF15, KIF18A, KIF20A, KIF20B, KIF22, KIF23, KIF24, KIF26B, KIF2C, KIF4A, KIFC1, KIT, KLF15, KLF2, KLF4, KLF9, KNTC1, KPNA2, KRT7, LAMA2, LCP2, LEPR, LGR5, LIFR, LILRB2, LILRB4, LIPF, LMNB1, LOXL2, LRIG1, LRP8, LRR1, LST1, LTBP4, LYN, LYVE1, MAD2L1, MAGI3, MAL, MAMDC2, MAP2K6, MAP4K3, MCM10, MCM2, MCM6, MCM7, MCM8, MELK, MEST, METRN, METTL1, MGAM2, MICALL1, MICU3, MITF, MKI67, MMP1, MMP12, MMP13, MMP3, MMP9, MT1A, MT1G, MT1M, MT1X, MTBP, MTHFD1L, MYB, NCAPD2, NCAPD3, NCAPG, NCAPG2, NCAPH, NCR3LG1, NDC1, NECTIN1, NEK2, NIBAN1, NMU, NOP2, NOP53, NR2F2, NR4A1, NT5DC2, NTN1, NTN4, NUDT1, NUF2, NUP62CL, NUSAP1, ONECUT2, OSM, OTUD1, P2RY14, PACC1, PARP9, PARPBP, PBK, PBXIP1, PDE4B, PDGFD, PDK4, PELI2, PGA3, PGA4, PGA5, PGM2L1, PIGW, PILRA, PLA2G7, PLAC9, PLAU, PLEK, PLEKHS1, PLIN4, PLIN5, PLK4, PLOD3, PLTP, PMEPA1, POLQ, POP1, POP4, PPM1L, PPP1R3C, PPP2R3A, PRC1, PROM1, PSAPL1, PTAFR, PTGER3, PTGR1, PTPRO, PTPRS, PTTG1, QPCT, RAB11FIP2, RACGAP1, RAD51, RAD51AP1, RAD54L, RBL1, RCAN2, RCC2, RECQL4, RFC3, RGMB, RIPK2, RNASE1, RNASEH2A, RNF152, RRM2, RTKN2, RUMY1, RUMY2, SAAL1, SBSPON, SCARA5, SCARB1, SCD5, SERPINA1, SERPINB5, SFRP1, SGO1, SGO2, SH3GLB2, SHCBP1, SHISA3, SIDT2, SKA3, SKP2, SLAMF8, SLC25A16, SLC25A4, SLC27A2, SLC2A12, SLC38A11, SLC5A5, SLC60A1, SLC7A7, SLCO4A1, SMAD9, SMIM14, SNTA1, SNX10, SPAG5, SPDL1, SRPX, STEAP1, STIL, STMN1, STRIP2, SUCNR1, TAP2, TBC1D31, TGFBR3, THRB, TIMELESS, TM7SF2, TMEM158, TMEM176A, TMT1A, TNFRSF11B, TNFSF13B, TNXB, TOP2A, TP53I11, TPSAB1, TPSB2, TRAIP, TRIB3, TRIP13, TROAP, TSR3, TTYH3, TUSC1, TWNK, TYMS, UBE2S, UBE2T, UBXN1, URB2, VASH1, VEGFD, WDHD1, WFDC2, WNT5A, XYLT2, ZBTB4, ZGRF1, ZNF367, ZNF626, ZNF860, ZWILCH, ZWINT

Column: mmc1.xlsx-Supplementary_Table_2-Unnamed_1
Genes (462): ABCA8, ACADSB, ADAM12, ADAMTS1, ADAMTS12, ADGRE2, ADGRE3, ADH1B, ADHFE1, AKR1C1, AKR1C2, ALDH3A2, ALDH6A1, ANAPC16, ANLN, APLN, APLNR, AQP9, ARHGAP11A, ARHGAP11B, ASCL2, ASPM, ATAD2, ATAD5, ATF3, ATP11A, ATP4A, ATP4B, AURKA, BCL2A1, BORA, BRCA1, BRCA2, BRIP1, BUB1, BUB1B, C19orf12, C5orf34, CA9, CAB39L, CACNA1D, CCKAR, CCL24, CCL4L2, CCNA2, CCNB1, CCNB2, CCNE1, CCR8, CD274, CD80, CDC20, CDC25B, CDC45, CDC7, CDCA4, CDCA5, CDCA8, CDH17, CDH3, CDK1, CDKN1C, CDKN3, CEACAM6, CELSR3, CEMIP, CENPA, CENPE, CENPF, CENPI, CENPK, CENPN, CENPO, CENPU, CEP55, CEP72, CEP85, CEP85L, CFD, CGNL1, CHEK1, CHI3L1, CIP2A, CIT, CITED2, CKAP2, CKAP2L, CKB, CKMT2, CKS1B, CKS2, CLDN1, CLDN4, CLDN7, CLEC3B, CLEC4A, CLN6, CLRN3, CLSPN, CLSTN3, CNOT12, COL11A1, COLEC12, CPA2, CPE, CPS1, CPXM1, CRY2, CSF3R, CSRNP1, CST1, CST2, CTHRC1, CTPS1, CTSF, CXCL1, CXCL10, CXCL11, CXCL6, CXCL9, CYB5A, CYB5R1, CYP20A1, DBF4, DBT, DCLRE1B, DEPDC1, DEPDC1B, DGKD, DIO2, DLEU7, DLGAP5, DNA2, DNMT1, DNTTIP1, DPT, DSCC1, DTL, DUSP19, E2F2, E2F3, ECI2, ECT2, EFTUD2, EGR1, EPHB2, EPSTI1, ERO1B, ESM1, ESRRG, EXO1, EZH2, F2R, FABP4, FAM149A, FANCB, FANCD2, FANCI, FAP, FASTKD1, FAT3, FBLN1, FBXO5, FCGR1A, FCGR2A, FCGR3A, FEN1, FGR, FHL1, FIGNL1, FNDC1, FOS, FOSB, FOXM1, FPR1, FPR2, GAB1, GADD45B, GAMT, GAS2L3, GBP5, GCNT2, GEN1, GGH, GHRL, GINS2, GK, GLUL, GPER1, GPR155, GPT2, GPX3, GSN, GSTM3, GTF2IRD2B, GUCY2C, GULP1, H2BC15, H2BC26, H2BC9, HAGH, HBB, HBEGF, HENMT1, HJURP, HMGB3, HMMR, HOXA9, HPSE, HSPA6, ID4, IDO1, IFIT2, IGFALS, IGFBP2, IGFBP6, IL17RB, IL1A, INHBA, ITGAX, ITGB8, JUN, JUND, KCNE2, KCNJ2, KIF11, KIF14, KIF15, KIF18A, KIF20A, KIF20B, KIF22, KIF23, KIF24, KIF26B, KIF2C, KIF4A, KIFC1, KIT, KLF15, KLF2, KLF4, KLF9, KNTC1, KPNA2, KRT7, LAMA2, LCP2, LEPR, LGR5, LIFR, LILRB2, LILRB4, LIPF, LMNB1, LOXL2, LRIG1, LRP8, LRR1, LST1, LTBP4, LYN, LYVE1, MAD2L1, MAGI3, MAL, MAMDC2, MAP2K6, MAP4K3, MCM10, MCM2, MCM6, MCM7, MCM8, MELK, MEST, METRN, METTL1, MGAM2, MICALL1, MICU3, MITF, MKI67, MMP1, MMP12, MMP13, MMP3, MMP9, MT1A, MT1G, MT1M, MT1X, MTBP, MTHFD1L, MYB, NCAPD2, NCAPD3, NCAPG, NCAPG2, NCAPH, NCR3LG1, NDC1, NECTIN1, NEK2, NIBAN1, NMU, NOP2, NOP53, NR2F2, NR4A1, NT5DC2, NTN1, NTN4, NUDT1, NUF2, NUP62CL, NUSAP1, ONECUT2, OSM, OTUD1, P2RY14, PACC1, PARP9, PARPBP, PBK, PBXIP1, PDE4B, PDGFD, PDK4, PELI2, PGA3, PGA4, PGA5, PGM2L1, PIGW, PILRA, PLA2G7, PLAC9, PLAU, PLCXD1, PLEK, PLEKHS1, PLIN4, PLIN5, PLK4, PLOD3, PLTP, PMEPA1, POLQ, POP1, POP4, PPM1L, PPP1R3C, PPP2R3A, PRC1, PROM1, PSAPL1, PTAFR, PTGER3, PTGR1, PTPRO, PTPRS, PTTG1, QPCT, RAB11FIP2, RACGAP1, RAD51, RAD51AP1, RAD54L, RBL1, RCAN2, RCC2, RECQL4, RFC3, RGMB, RIPK2, RNASE1, RNASEH2A, RNF152, RRM2, RTKN2, RUMY1, RUMY2, SAAL1, SBSPON, SCARA5, SCARB1, SCD5, SERPINA1, SERPINB5, SFRP1, SGO1, SGO2, SH3GLB2, SHCBP1, SHISA3, SIDT2, SKA3, SKP2, SLAMF8, SLC25A16, SLC25A4, SLC27A2, SLC2A12, SLC38A11, SLC5A5, SLC60A1, SLC7A7, SLCO4A1, SMAD9, SMIM14, SNTA1, SNX10, SPAG5, SPDL1, SRPX, STEAP1, STIL, STMN1, STRIP2, SUCNR1, TAP2, TBC1D31, TGFBR3, THRB, TIMELESS, TM7SF2, TMEM158, TMEM176A, TMT1A, TNFRSF11B, TNFSF13B, TNXB, TOP2A, TP53I11, TPSAB1, TPSB2, TRAIP, TRIB3, TRIP13, TROAP, TSR3, TTYH3, TUSC1, TYMS, UBE2S, UBE2T, UBXN1, URB2, VASH1, VEGFD, WDHD1, WFDC2, WNT5A, XYLT2, ZBTB4, ZGRF1, ZNF367, ZNF626, ZNF860, ZWILCH, ZWINT

Column: mmc1.xlsx-Supplementary_Table_5-Unnamed_3
Genes (352): ABCA8, ACADSB, ADAM12, ADAMTS1, ADAMTS12, ADGRE2, ADGRE3, ADH1B, ADHFE1, ALDH3A2, ALDH6A1, ANLN, APLN, AQP9, ASCL2, ASPM, ATF3, ATP11A, ATP4A, ATP4B, AURKA, BCL2A1, BORA, BRCA1, BRCA2, BUB1, BUB1B, C19orf12, C5orf34, CA9, CAB39L, CACNA1D, CBLIF, CCKAR, CCL24, CCL4L2, CCNA2, CCNB1, CCNB2, CCNE1, CDC20, CDC25B, CDC45, CDC7, CDCA4, CDCA5, CDCA8, CDH17, CDH3, CDK1, CDKN1C, CDKN3, CEACAM6, CELSR3, CEMIP, CENPA, CENPE, CENPF, CENPI, CENPN, CEP55, CEP72, CEP85L, CFD, CGNL1, CHEK1, CHI3L1, CIP2A, CIT, CITED2, CKAP2, CKAP2L, CKB, CKMT2, CKS1B, CKS2, CLDN1, CLDN4, CLDN7, CLEC3B, CLRN3, CNOT12, COL11A1, COLEC12, CPA2, CPE, CRY2, CSF3R, CSRNP1, CST1, CST2, CTHRC1, CTSF, CXCL1, CXCL10, CXCL6, CXCL9, CYB5A, CYB5R1, CYP20A1, DBF4, DBT, DEPDC1, DEPDC1B, DGKD, DIO2, DLEU7, DLGAP5, DNMT1, DNTTIP1, DPT, DTL, DUSP19, E2F2, ECI2, EFTUD2, EGR1, EPSTI1, ERO1B, ESM1, ESRRG, EZH2, FABP4, FAM149A, FANCB, FANCD2, FANCI, FAP, FAT3, FBLN1, FBXO5, FCGR2A, FCGR3A, FGR, FHL1, FNDC1, FOS, FOSB, FOXM1, FPR1, FPR2, GAB1, GADD45B, GAMT, GAS2L3, GCNT2, GGH, GHRL, GK, GLUL, GPER1, GPR155, GPT2, GPX3, GSN, GSTM3, GULP1, H2BC15, HBB, HJURP, HMGB3, HMMR, HOXA9, HPSE, HSPA6, ID4, IDO1, IFIT2, IGFALS, IGFBP2, IGFBP6, IL1A, INHBA, ITGAX, KCNE2, KCNJ2, KIF11, KIF14, KIF15, KIF20A, KIF20B, KIF22, KIF23, KIF24, KIF2C, KIF4A, KIFC1, KIT, KLF15, KLF9, KNTC1, KPNA2, KRT7, LAMA2, LCP2, LEPR, LGR5, LIFR, LILRB2, LIPF, LMNB1, LOXL2, LRP8, LRR1, LST1, LTBP4, LYVE1, MAD2L1, MAGI3, MAL, MAMDC2, MAP2K6, MCM10, MCM2, MCM6, MCM7, MCM8, MELK, MEST, METTL1, MGAM2, MICALL1, MICU3, MITF, MKI67, MMP1, MMP13, MMP3, MMP9, MT1A, MT1G, MT1M, MT1X, MTBP, MYB, NCAPD2, NCAPG, NCAPG2, NCAPH, NCR3LG1, NDC1, NECTIN1, NEK2, NIBAN1, NMU, NOP53, NR2F2, NR4A1, NT5DC2, NTN1, NTN4, NUF2, NUP62CL, NUSAP1, ONECUT2, OSM, OTUD1, P2RY14, PARPBP, PBK, PDE4B, PDGFD, PDK4, PGA3, PGA4, PGA5, PGM2L1, PIGW, PLA2G7, PLAC9, PLAU, PLEK, PLIN4, PLIN5, PLK4, PLOD3, PMEPA1, POLQ, POP4, PPM1L, PPP1R3C, PPP2R3A, PRC1, PROM1, PTGER3, PTPRO, PTPRS, PTTG1, QPCT, RAB11FIP2, RACGAP1, RAD51AP1, RBL1, RCAN2, RCC2, RECQL4, RFC3, RGMB, RIPK2, RNF152, RRM2, SAAL1, SBSPON, SCARA5, SFRP1, SGO1, SGO2, SH3GLB2, SHISA3, SIDT2, SKA3, SKP2, SLAMF8, SLC25A16, SLC25A4, SLC2A12, SLC38A11, SLC60A1, SLCO4A1, SMAD9, SMIM14, SPAG5, SPDL1, SRPX, STEAP1, STMN1, SUCNR1, TAP2, TGFBR3, THRB, TM7SF2, TMEM158, TMEM176A, TMT1A, TNFRSF11B, TNXB, TOP2A, TRIB3, TRIP13, TROAP, TSR3, TUSC1, UBE2S, UBE2T, URB2, VEGFD, WFDC2, WNT5A, XYLT2, ZBTB4, ZGRF1, ZWILCH

Column: mmc1.xlsx-Supplementary_Table_5-Unnamed_4
Genes (353): ABCA8, ACADSB, ADAM12, ADAMTS1, ADAMTS12, ADGRE2, ADGRE3, ADH1B, ADHFE1, ALDH3A2, ALDH6A1, ANLN, APLN, AQP9, ARHGAP11B, ASCL2, ASPM, ATF3, ATP11A, ATP4A, ATP4B, AURKA, BCL2A1, BORA, BRCA1, BRCA2, BUB1, BUB1B, C19orf12, C5orf34, CA9, CAB39L, CACNA1D, CCKAR, CCL24, CCL4L2, CCNA2, CCNB1, CCNB2, CCNE1, CDC20, CDC25B, CDC45, CDC7, CDCA4, CDCA5, CDCA8, CDH17, CDH3, CDK1, CDKN1C, CDKN3, CEACAM6, CELSR3, CEMIP, CENPA, CENPE, CENPF, CENPI, CENPN, CEP55, CEP72, CEP85L, CFD, CGNL1, CHEK1, CHI3L1, CIP2A, CIT, CITED2, CKAP2, CKAP2L, CKB, CKMT2, CKS1B, CKS2, CLDN1, CLDN4, CLDN7, CLEC3B, CLRN3, CNOT12, COL11A1, COLEC12, CPA2, CPE, CRY2, CSF3R, CSRNP1, CST1, CST2, CTHRC1, CTSF, CXCL1, CXCL10, CXCL6, CXCL9, CYB5A, CYB5R1, CYP20A1, DBF4, DBT, DEPDC1, DEPDC1B, DGKD, DIO2, DLEU7, DLGAP5, DNMT1, DNTTIP1, DPT, DTL, DUSP19, E2F2, ECI2, EFTUD2, EGR1, EPSTI1, ERO1B, ESM1, ESRRG, EZH2, FABP4, FAM149A, FANCB, FANCD2, FANCI, FAP, FAT3, FBLN1, FBXO5, FCGR2A, FCGR3A, FGR, FHL1, FNDC1, FOS, FOSB, FOXM1, FPR1, FPR2, GAB1, GADD45B, GAMT, GAS2L3, GCNT2, GGH, GHRL, GK, GLUL, GPER1, GPR155, GPT2, GPX3, GSN, GSTM3, GULP1, H2BC15, HBB, HJURP, HMGB3, HMMR, HOXA9, HPSE, HSPA6, ID4, IDO1, IFIT2, IGFALS, IGFBP2, IGFBP6, IL1A, INHBA, ITGAX, KCNE2, KCNJ2, KIF11, KIF14, KIF15, KIF20A, KIF20B, KIF22, KIF23, KIF24, KIF2C, KIF4A, KIFC1, KIT, KLF15, KLF9, KNTC1, KPNA2, KRT7, LAMA2, LCP2, LEPR, LGR5, LIFR, LILRB2, LIPF, LMNB1, LOXL2, LRP8, LRR1, LST1, LTBP4, LYVE1, MAD2L1, MAGI3, MAL, MAMDC2, MAP2K6, MCM10, MCM2, MCM6, MCM7, MCM8, MELK, MEST, METTL1, MGAM2, MICALL1, MICU3, MITF, MKI67, MMP1, MMP13, MMP3, MMP9, MT1A, MT1G, MT1M, MT1X, MTBP, MYB, NCAPD2, NCAPG, NCAPG2, NCAPH, NCR3LG1, NDC1, NECTIN1, NEK2, NIBAN1, NMU, NOP53, NR2F2, NR4A1, NT5DC2, NTN1, NTN4, NUF2, NUP62CL, NUSAP1, ONECUT2, OSM, OTUD1, P2RY14, PARPBP, PBK, PDE4B, PDGFD, PDK4, PGA3, PGA4, PGA5, PGM2L1, PIGW, PLA2G7, PLAC9, PLAU, PLCXD1, PLEK, PLIN4, PLIN5, PLK4, PLOD3, PMEPA1, POLQ, POP4, PPM1L, PPP1R3C, PPP2R3A, PRC1, PROM1, PTGER3, PTPRO, PTPRS, PTTG1, QPCT, RAB11FIP2, RACGAP1, RAD51AP1, RBL1, RCAN2, RCC2, RECQL4, RFC3, RGMB, RIPK2, RNF152, RRM2, SAAL1, SBSPON, SCARA5, SFRP1, SGO1, SGO2, SH3GLB2, SHISA3, SIDT2, SKA3, SKP2, SLAMF8, SLC25A16, SLC25A4, SLC2A12, SLC38A11, SLC60A1, SLCO4A1, SMAD9, SMIM14, SPAG5, SPDL1, SRPX, STEAP1, STMN1, SUCNR1, TAP2, TGFBR3, THRB, TM7SF2, TMEM158, TMEM176A, TMT1A, TNFRSF11B, TNXB, TOP2A, TRIB3, TRIP13, TROAP, TSR3, TUSC1, UBE2S, UBE2T, URB2, VEGFD, WFDC2, WNT5A, XYLT2, ZBTB4, ZGRF1, ZWILCH
